Paper: PMC10704752
Gene lists read by software from the paper's tables and supplementary files (Rummagene). Names were converted to human gene symbols, whatever the organism studied; row order is not kept.

Column: 13062_2023_441_MOESM2_ESM.xlsx-Table_S2-Table_S2_Proteome_results_after_differential_expression_analysis_with_DEP
Caption: Supplementary Material 2
Genes (2130): AACS, AAGAB, AAK1, AARS2, AASDHPPT, AASS, ABCB1, ABCD3, ABCE1, ABCF1, ABCF3, ABHD10, ABHD11, ABI1, ABR, ABRAXAS2, ACAA1, ACAD11, ACAD9, ACADSB, ACAT1, ACBD3, ACLY, ACO1, ACO2, ACOT2, ACOT7, ACOX1, ACP2, ACSL4, ACTBL2, ACTG1, ACTL6A, ACTN1, ACTN4, ACTR1A, ACTR1B, ACTR2, ACTR3, ADA, ADAM10, ADAM9, ADK, ADPGK, ADRM1, ADSS2, AGA, AGFG1, AGK, AGPAT1, AGPS, AHCY, AHNAK, AHNAK2, AHSA1, AIDA, AIFM1, AIMP2, AIP, AK1, AK2, AK3, AKAP12, AKR1A1, AKR1B1, AKR1C1, AKR7A2, ALCAM, ALDH16A1, ALDH18A1, ALDH1B1, ALDH2, ALDH4A1, ALDH7A1, ALDH9A1, ALG1, ALG2, ALYREF, ANAPC7, ANGEL2, ANKLE2, ANKRD13A, ANLN, ANP32A, ANP32B, ANP32E, ANXA1, ANXA11, ANXA4, ANXA6, ANXA7, AP1B1, AP2A1, AP2B1, AP3B1, AP3M1, AP5Z1, APEH, APEX1, API5, APLP2, APMAP, APOB, APOD, APOL2, APOO, APOOL, APP, APPL1, APPL2, APRT, ARCN1, ARF1, ARF4, ARF6, ARFGAP1, ARFGAP3, ARFGEF1, ARFGEF2, ARFIP1, ARFIP2, ARHGAP1, ARHGAP17, ARHGAP31, ARHGAP35, ARHGAP5, ARHGDIA, ARHGEF1, ARHGEF2, ARHGEF40, ARHGEF7, ARIH1, ARL1, ARL3, ARMC1, ARMC10, ARMC6, ARMC8, ARMC9, ARMH3, ARPC2, ARPC4, ARPC5, ARRB1, ARSB, ASAH1, ASL, ASNS, ASPH, ATAD1, ATG3, ATL2, ATL3, ATP13A1, ATP1A1, ATP1B1, ATP1B3, ATP2A2, ATP2B1, ATP2B4, ATP5F1A, ATP5F1B, ATP5F1C, ATP5F1D, ATP5MG, ATP5PD, ATP5PO, ATP6AP2, ATP6V0D1, ATP6V1A, ATP6V1C1, ATP6V1E1, ATP6V1H, ATXN10, ATXN2, AXL, B3GLCT, B4GALT1, BAG3, BAG6, BCAT2, BCL10, BIN1, BIN3, BLMH, BLVRB, BPGM, BPNT2, BRAT1, BSG, BTAF1, BTF3, BUB3, BZW2, C17orf75, CACYBP, CAD, CALD1, CALM2, CALR, CAMK2D, CANX, CAP1, CAP2, CAPN1, CAPNS1, CAPRIN1, CAPZA1, CAPZA2, CARHSP1, CASP3, CAST, CAV1, CAV2, CAVIN1, CAVIN3, CBLB, CBR1, CBR3, CBX1, CBX3, CCAR1, CCDC47, CCDC6, CCN1, CCN2, CCT2, CCT3, CCT4, CCT5, CCT6A, CCT8, CD109, CD151, CD248, CD274, CD276, CD44, CD47, CD59, CD63, CD68, CD81, CD9, CDC123, CDC16, CDC37, CDC42BPB, CDC73, CDH2, CDK1, CDK11B, CDK2, CDK5RAP3, CDK6, CDKN2AIP, CELF1, CEMIP2, CEP170, CERCAM, CFAP20, CFL1, CFL2, CHCHD3, CHERP, CHLSN, CHMP2A, CHMP6, CHORDC1, CHRNE, CHST12, CHURC1-FNTB, CIAO1, CIAPIN1, CIRBP, CISD2, CKAP4, CLASP1, CLCC1, CLIC1, CLIC4, CLMP, CLPB, CLPTM1, CLPTM1L, CLPX, CLTC, CMPK1, CNDP2, CNN1, CNN2, CNN3, CNOT1, CNOT11, CNOT12, CNOT3, CNP, CNPY3, COA3, COG1, COG2, COG3, COG7, COG8, COL11A1, COL12A1, COL16A1, COL18A1, COL1A1, COL1A2, COL3A1, COL4A1, COL4A2, COL5A1, COL5A2, COL6A1, COL6A2, COL6A3, COL7A1, COLGALT1, COMMD3-BMI1, COMMD4, COMMD9, COPA, COPB1, COPB2, COPE, COPG1, COPG2, COPS3, COPS5, COPS6, COPS7A, COPS8, COPZ1, CORO1B, COTL1, COX11, COX4I1, COXFA4, CPD, CPNE1, CPNE3, CPOX, CPPED1, CPQ, CPT2, CRABP2, CRAT, CRK, CRKL, CRYZ, CRYZL1, CS, CSE1L, CSNK2A1, CSNK2A2, CSNK2B, CSPG4, CSRP1, CSRP2, CSTB, CSTF3, CTBP1, CTNNA1, CTNNB1, CTNNBL1, CTNND1, CTPS1, CTSA, CTSB, CTSC, CTSK, CTSL, CTTN, CTTNBP2NL, CUL1, CUL3, CUL4A, CUL4B, CUX1, CWC22, CWF19L1, CYB5B, CYB5R1, CYBA, CYC1, CYP20A1, CYP51A1, CYRIB, CZIB, DAD1, DAG1, DAP3, DARS1, DARS2, DAZAP1, DBNL, DBT, DCAKD, DCBLD1, DCPH1, DCPS, DCTN1, DCTN2, DCTN3, DCUN1D1, DCXR, DDAH1, DDAH2, DDB1, DDOST, DDR2, DDRGK1, DDX1, DDX23, DDX39A, DDX3X, DDX3Y, DDX42, DDX46, DDX5, DDX6, DECR1, DEGS1, DEK, DENND2B, DENR, DERA, DERL2, DGKA, DHCR24, DHCR7, DHPS, DHRS1, DHRS7, DHX15, DHX16, DHX29, DHX9, DIAPH1, DIAPH3, DIDO1, DLAT, DLD, DLST, DNAJA1, DNAJA2, DNAJA3, DNAJB1, DNAJB11, DNAJB6, DNAJC10, DNAJC11, DNAJC13, DNAJC17, DNAJC25, DNAJC3, DNAJC5, DNAJC7, DNAJC8, DNAJC9, DNASE1L1, DNASE2, DNM2, DNMBP, DNMT1, DOCK10, DOCK5, DOCK7, DPH5, DPM1, DPP3, DPP7, DPYSL2, DRAP1, DRG1, DSP, DST, DSTN, DTD1, DTNBP1, DTX3L, DUT, DVL2, DYNC1H1, DYNC1I2, DYNC1LI1, DYNC1LI2, DYNLL1, DYNLT1, EBP, ECE1, ECH1, ECHS1, ECI1, ECI2, ECPAS, ECSIT, EDC3, EDC4, EEA1, EEF1B2, EEF1D, EEF2, EFHD2, EFL1, EFR3A, EHBP1, EHBP1L1, EHD1, EHD2, EHD3, EIF1, EIF1AY, EIF2A, EIF2AK2, EIF2B1, EIF2B2, EIF2B4, EIF2B5, EIF2D, EIF2S1, EIF2S2, EIF2S3, EIF3A, EIF3C, EIF3D, EIF3E, EIF3F, EIF3G, EIF3H, EIF3I, EIF3J, EIF3K, EIF3L, EIF3M, EIF4A1, EIF4A3, EIF4E2, EIF4H, EIF5, EIF5A, EIF5B, EIF6, ELAC2, ELMOD2, ELOVL1, ELP3, EMC1, EMC3, EMC4, EMC7, EMC8, EMD, EMP3, ENAH, ENO1, ENO2, ENOPH1, ENPP1, EOGT, EPB41L2, EPHA2, EPHX1, EPM2AIP1, EPRS1, EPS15L1, EPS8, ERC1, ERCC4, ERGIC1, ERGIC3, ERLEC1, ERLIN1, ERLIN2, ERO1A, ERP29, ERP44, ESD, ESYT1, ETF1, ETFA, ETHE1, EVA1B, EXOC1, EXOC2, EXOC3, EXOC4, EXOC6B, EXOC7, EXOC8, EXOSC10, EXOSC6, EXTL2, EYA3, EZR, F3, FADD, FADS3, FAF2, FAH, FAM114A1, FAM114A2, FAM20B, FAM3C, FAM50A, FAM91A1, FANCI, FARP1, FARSA, FARSB, FASN, FBLIM1, FBLN1, FBXO6, FDFT1, FDPS, FDXR, FEN1, FER, FH, FHIP2A, FHL1, FHOD1, FIS1, FKBP10, FKBP11, FKBP1A, FKBP2, FKBP3, FKBP4, FKBP7, FKBP9, FLAD1, FLII, FLNA, FLNB, FLNC, FLOT1, FLOT2, FN1, FNDC3A, FNDC3B, FNTA, FOCAD, FOXRED1, FRMD6, FRYL, FSCN1, FSTL1, FTH1, FTL, FTO, FUBP1, FXR1, G3BP2, G6PD, GAA, GAK, GALNS, GALNT10, GALNT2, GALNT5, GALNT6, GANAB, GAPDH, GAPVD1, GATAD2A, GATB, GBF1, GBP1, GCC2, GCDH, GCN1, GDI1, GEMIN4, GET3, GFM1, GFPT1, GFUS, GGA1, GGT7, GIGYF2, GIT2, GLI2, GLMP, GLO1, GLRX3, GLS, GLT8D1, GLUD1, GMFB, GMPPA, GMPPB, GMPS, GNA11, GNA13, GNAI3, GNAQ, GNAS, GNB1, GNB2, GNB4, GNG12, GNL3, GNL3L, GNPAT, GNPNAT1, GNS, GOLGA1, GOLGA2, GOLGA3, GOLIM4, GOLPH3, GOLT1B, GOPC, GOSR1, GOSR2, GOT1, GOT2, GPC1, GPI, GPKOW, GPX8, GRB2, GREM1, GRHPR, GRPEL1, GRSF1, GSDMD, GSDME, GSS, GSTK1, GSTM2, GTF2E1, GTF2F1, GTF2I, GTPBP1, GTPBP4, H1-0, H1-10, H1-3, H1-5, H4C8, H6PD, HACD3, HACL2, HADH, HADHA, HADHB, HAGH, HAT1, HAUS4, HCCS, HCFC1, HDAC1, HDAC2, HDGFL2, HDLBP, HEBP1, HECTD1, HELZ2, HERC4, HEXB, HGH1, HGS, HIBADH, HINT1, HLA-A, HLA-B, HLA-C, HM13, HMBS, HMGB1, HMGB2, HMGCL, HMGCS1, HMOX2, HNRNPA0, HNRNPA1, HNRNPA2B1, HNRNPA3, HNRNPD, HNRNPDL, HNRNPF, HNRNPH1, HNRNPH2, HNRNPH3, HNRNPL, HNRNPLL, HNRNPM, HNRNPU, HNRNPUL2, HOOK3, HP1BP3, HPCA, HSD17B10, HSD17B11, HSD17B12, HSD17B2, HSD17B4, HSP90AB1, HSP90B1, HSPA12A, HSPA13, HSPA14, HSPA1B, HSPA2, HSPA4, HSPA5, HSPA8, HSPA9, HSPB1, HSPD1, HSPE1, HSPH1, HUWE1, HYOU1, IARS1, IARS2, ID1, IDE, IDH1, IDH2, IDH3A, IDH3B, IDH3G, IFI16, IFIT1, IFIT2, IFIT3, IFIT5, IFITM1, IFITM2, IFITM3, IGBP1, IGF1R, IGF2BP2, IGF2BP3, IGF2R, IGFBP5, IGFBP7, IKBIP, ILF2, ILK, ILKAP, IMPDH2, INF2, INPP4B, INPP5A, INPPL1, INTS13, INTS14, INTS3, INTS5, INTS7, INTS9, IPO11, IPO5, IPO7, IPO8, IPO9, IQGAP3, IREB2, IRF2BP2, IRF2BPL, IRGQ, ISG15, ITCH, ITGA1, ITGA2, ITGA3, ITGA5, ITGA6, ITGAV, ITGB1, ITGB5, ITPA, ITPR3, IVD, IWS1, JAGN1, JMJD6, JUP, KANK2, KCMF1, KDELR2, KDM3B, KHDRBS1, KHSRP, KIF23, KIF5B, KIFBP, KIRREL3, KPNA1, KPNA3, KPNA4, KTN1, KYAT3, LAMB1, LAMB2, LAMC1, LAMP1, LAMP2, LAMTOR1, LANCL1, LAP3, LARP1, LARP4B, LARS2, LAS1L, LASP1, LDAH, LDHA, LDHB, LDLR, LEMD2, LEMD3, LETM1, LGALS1, LHPP, LIG1, LIMCH1, LMCD1, LMF2, LMNA, LMNB1, LMNB2, LMOD1, LNPEP, LONP1, LOX, LOXL2, LOXL4, LPCAT1, LPCAT2, LPP, LRP1, LRP10, LRPPRC, LRRC15, LRRC40, LRRC41, LRRC47, LRRC59, LRRC8A, LRRC8C, LRRFIP1, LRSAM1, LSM12, LSM14A, LSS, LTBR, LUC7L2, LUC7L3, LUM, LUZP1, LXN, LYAR, LYPLA2, MACROD1, MAGED2, MAN1A2, MAN1B1, MAN2A1, MAN2B2, MANF, MAP1A, MAP1B, MAP2K1, MAP2K2, MAP4, MAP4K4, MAP7D1, MAP7D3, MAPK1, MAPK14, MAPK3, MAPK8, MAPRE1, MAPRE2, MARCHF5, MARCKS, MAT2A, MATR3, MAVS, MBOAT7, MCCC2, MCM2, MCM3, MCM4, MCM5, MCM6, MCM7, MCMBP, MCU, MDH1, MDH2, ME1, ME2, MECR, MED15, MED23, MED4, MEPCE, MESD, METAP1, METAP2, MFAP4, MFF, MFGE8, MFN1, MGLL, MGST1, MGST3, MIA3, MICAL2, MICU1, MICU2, MIF, MKI67, MLEC, MME, MMP1, MMP14, MMP2, MMUT, MNAT1, MOB4, MOGS, MON2, MORC3, MORF4L1, MOSPD2, MOXD1, MPDU1, MPV17, MPZL1, MRC2, MRI1, MRM1, MRPL1, MRPL17, MRPL18, MRPL19, MRPL28, MRPL37, MRPL38, MRPL4, MRPL40, MRPL41, MRPL44, MRPL47, MRPL49, MRPS22, MRPS23, MRPS25, MRPS31, MRPS34, MRPS35, MRPS9, MSH2, MSH6, MSMO1, MSN, MSR1, MT-ATP6, MT-CO2, MT-CO3, MTA1, MTA2, MTCH1, MTCH2, MTDH, MTHFD1, MTHFD1L, MTHFD2, MTMR6, MTOR, MTPN, MTX1, MTX2, MVD, MVP, MX1, MXRA8, MYDGF, MYG1, MYH9, MYL12A, MYL6, MYL9, MYLK, MYO1B, MYO1C, MYO1D, MYO1E, MYO9B, MYOF, NAA10, NAA15, NAA50, NAB2, NACA, NAE1, NAF1, NAGA, NAGK, NAGLU, NAMPT, NANS, NAP1L1, NAPA, NAPG, NAPRT, NARS1, NAXE, NBN, NCAPD3, NCAPG, NCAPH, NCBP1, NCEH1, NCKAP1, NCLN, NCOA7, NCOR2, NCSTN, NDUFA10, NDUFA5, NDUFA9, NDUFAF2, NDUFB10, NDUFB9, NDUFS2, NDUFS3, NDUFS8, NDUFV1, NDUFV2, NECTIN2, NEK7, NELFB, NELFCD, NEMF, NES, NFATC4, NFKB2, NHERF2, NHLRC2, NIBAN1, NIBAN2, NIFK, NIPSNAP1, NIPSNAP2, NIPSNAP3A, NIT2, NMD3, NME1-NME2, NME6, NMT1, NNMT, NOM1, NOMO1, NOMO3, NONO, NOSIP, NOTCH2, NPC2, NPEPPS, NPM1, NPTN, NR2F1, NRAS, NRBP1, NRP1, NSDHL, NSF, NSUN2, NT5C, NT5DC1, NT5DC3, NTMT1, NUBP2, NUCLEOLIN, NUDC, NUDCD1, NUDT16, NUDT21, NUDT5, NUFIP2, NUMA1, NUP107, NUP133, NUP155, NUP160, NUP188, NUP205, NUP214, NUP37, NUP58, NUP62, NUP85, NUP88, NUP93, NUP98, NXN, OAS2, OAS3, OAT, OCIAD1, OFD1, OGA, OGDH, OGFOD1, OGT, OLA1, OPTN, ORC2, ORMDL1, OSBP, OSBPL3, OSBPL8, OTUD6B, OXA1L, OXCT1, OXSR1, P3H1, P3H3, P3H4, P4HA1, P4HB, PA2G4, PABPC1, PACS1, PACSIN2, PAF1, PAFAH1B2, PAFAH1B3, PAICS, PAIP1, PAK2, PALLD, PANX1, PAPSS1, PARK7, PARP1, PARP9, PATL1, PAWR, PBK, PBXIP1, PC, PCBP1, PCCA, PCCB, PCDHGB2, PCK2, PCMT1, PCNA, PCNP, PCOLCE, PCYOX1, PCYT1A, PDCD10, PDCD6, PDCD6IP, PDE12, PDE4DIP, PDGFRB, PDHB, PDIA3, PDIA4, PDIA5, PDLIM1, PDLIM5, PDLIM7, PDPR, PDS5A, PDS5B, PDXDC1, PDXK, PEBP1, PEDS1-UBE2V1, PEF1, PEPD, PEX14, PFAS, PFDN5, PFKL, PFKP, PFN1, PFN2, PFN3, PGAM5, PGD, PGK1, PGLS, PGM1, PGM2, PGRMC1, PGRMC2, PHB1, PHB2, PHF6, PHGDH, PHLDA2, PHLDB1, PI4K2A, PI4KA, PICALM, PIGK, PIGT, PIGU, PIK3C3, PIK3R4, PIP4K2A, PIP4K2C, PIP4P2, PIR, PITPNA, PKM, PLA2G15, PLAUR, PLBD2, PLCB3, PLCD3, PLCH1, PLD3, PLEC, PLEKHO2, PLIN3, PLOD3, PLP2, PLS3, PLSCR1, PLXNB2, PML, PMPCA, PMPCB, PNKP, PNPLA6, PNPT1, POFUT1, POGLUT1, POGLUT3, POLA2, POLD1, POLDIP2, POLR1C, POLR2A, POLR3A, POM121, POMK, PON2, POP1, POTEE, PPA1, PPIB, PPIL4, PPM1F, PPME1, PPOX, PPP1CA, PPP1CB, PPP1R7, PPP2CA, PPP2R1A, PPP3CA, PPP4C, PPP4R1, PPP4R3A, PPT1, PRAF2, PRC1, PRDX2, PRDX3, PRDX4, PRDX5, PRDX6, PRKACA, PRKAR1A, PRKCA, PRKDC, PRKRA, PRMT1, PRNP, PROCR, PRPF19, PRPF31, PRPF40A, PRPF6, PRPF8, PRPS1, PSEN2, PSIP1, PSMA2, PSMA3, PSMA4, PSMA6, PSMA7, PSMB1, PSMB10, PSMB2, PSMB3, PSMB5, PSMB6, PSMB7, PSMC2, PSMC3, PSMC4, PSMC6, PSMD1, PSMD11, PSMD12, PSMD13, PSMD14, PSMD2, PSMD3, PSMD4, PSMD6, PSMD7, PSMD8, PSMD9, PSME1, PSME2, PSME4, PSMF1, PSPC1, PTAR1, PTBP1, PTCD3, PTGES2, PTGES3, PTGR1, PTGS2, PTP4A1, PTPA, PTPN1, PTPN11, PTPN12, PTPN23, PTRH2, PTTG1IP, PUM1, PURA, PURB, PUS1, PVR, PXDN, PXN, PYCR2, PYGB, QKI, QRICH1, QSOX2, RAB10, RAB11B, RAB11FIP5, RAB12, RAB13, RAB14, RAB1A, RAB1B, RAB21, RAB23, RAB2A, RAB34, RAB35, RAB3GAP2, RAB43, RAB5A, RAB5B, RAB6A, RAB7A, RAB8A, RAB8B, RABAC1, RABEP1, RABL3, RACK1, RAD23A, RAD23B, RAE1, RALA, RAN, RANBP2, RANBP6, RANBP9, RANGAP1, RAP1A, RAP1B, RAP2B, RARS1, RARS2, RASA1, RASA3, RAVER1, RBBP4, RBBP7, RBFOX1, RBM14, RBM25, RBM26, RBM27, RBM3, RBM39, RBMX, RCC1, RCC1L, RCC2, RCN1, RDH11, RDH14, RECQL, REEP5, RELA, RER1, RETREG2, RETSAT, REXO2, RFC1, RFC2, RFC3, RFC4, RFLNB, RHOA, RHOB, RHOG, RHOT2, RIN1, RIOX2, RIPK1, RMDN1, RMDN3, RNF114, RNF185, RNF20, RNF214, RNH1, RNPEP, RO60, ROCK1, ROCK2, RPA1, RPL10, RPL10A, RPL11, RPL12, RPL13, RPL13A, RPL14, RPL15, RPL18, RPL19, RPL22, RPL22L1, RPL23, RPL23A, RPL24, RPL26, RPL27A, RPL28, RPL29, RPL3, RPL30, RPL32, RPL34, RPL35, RPL35A, RPL36, RPL38, RPL5, RPL7, RPL7A, RPL8, RPL9, RPLP1, RPLP2, RPN1, RPN2, RPP14, RPP40, RPRD1B, RPS10, RPS11, RPS12, RPS13, RPS14, RPS15, RPS15A, RPS16, RPS18, RPS2, RPS21, RPS23, RPS25, RPS26, RPS27, RPS3, RPS3A, RPS4X, RPS5, RPS6, RPS7, RPS8, RPS9, RPSA, RRAGC, RRAS, RRBP1, RRM1, RRP1, RSU1, RTCB, RTF2, RTN3, RTRAF, RUFY1, RUSF1, RUVBL1, RUVBL2, S100A10, S100A16, S100A4, S100A6, SACM1L, SAE1, SAMD4B, SAMD9, SAMHD1, SAMM50, SARS1, SART1, SART3, SBDS, SBSN, SCAF8, SCAMP1, SCAMP3, SCARB2, SCCPDH, SCFD1, SCFD2, SCPEP1, SCRIB, SCYL1, SCYL2, SDAD1, SDCBP, SDF2, SDF4, SDHA, SDHB, SEC11A, SEC14L2, SEC16A, SEC22B, SEC23A, SEC23B, SEC24A, SEC24C, SEC31A, SEC61A1, SEC61B, SEC61G, SEC62, SEC63, SEL1L, SEMA7A, SEPHS1, SEPTIN10, SEPTIN7, SEPTIN8, SEPTIN9, SERINC1, SERPINB1, SERPINB2, SERPINB6, SERPINE1, SERPINH1, SF3A1, SF3A2, SF3B1, SF3B2, SF3B4, SF3B6, SFPQ, SFT2D2, SFXN1, SGPL1, SGSH, SH3BGRL3, SH3GL1, SH3GLB1, SH3KBP1, SH3PXD2A, SHCBP1, SHMT2, SHOC2, SIAE, SIGMAR1, SIL1, SIN3A, SKIC8, SKP1, SLAIN2, SLC16A1, SLC16A2, SLC16A3, SLC16A7, SLC25A1, SLC25A11, SLC25A22, SLC25A3, SLC25A40, SLC25A5, SLC27A3, SLC33A1, SLC35B2, SLC35F6, SLC38A1, SLC38A2, SLC39A10, SLC39A14, SLC39A9, SLC44A2, SLC4A1AP, SLC6A6, SLC75A1, SLC7A5, SLC8A1, SLC9A2, SLIRP, SLK, SMAD4, SMAD9, SMAGP, SMARCA4, SMARCC1, SMARCC2, SMARCE1, SMC1A, SMC4, SMG1, SMN1, SMPD4, SMS, SMTN, SMURF2, SNAP23, SNRNP200, SNRNP70, SNRPA1, SNRPB2, SNRPC, SNRPD1, SNRPD2, SNRPD3, SNRPE, SNTB2, SNW1, SNX1, SNX12, SNX3, SNX4, SNX6, SOD2, SORBS3, SPARC, SPART, SPC24, SPCS1, SPCS2, SPCS3, SPHKAP, SPPL2A, SPR, SPRYD4, SPRYD7, SPTAN1, SPTBN1, SPTLC1, SPTLC2, SQLE, SQSTM1, SRGAP2, SRI, SRM, SRP14, SRP19, SRP54, SRP68, SRP72, SRPRA, SRPRB, SRRT, SRSF1, SRSF2, SRSF3, SRSF7, SSB, SSBP1, SSR4, SSRP1, ST13, ST7, STARD13, STARD3NL, STAT1, STAT2, STAT3, STIM1, STING1, STK10, STK25, STK39, STMN1, STOM, STOML2, STRN3, STT3A, STT3B, STX12, STX18, STX4, STX5, STX7, STX8, STXBP3, SUCLG1, SUCLG2, SULF1, SUMF2, SUMO2, SUPT16H, SUPT5H, SUPT6H, SURF4, SYDE1, SYNPO2, SYPL1, SYPL2, TACC2, TACO1, TAF15, TAF5L, TAGLN, TALDO1, TAPBP, TARDBP, TARS1, TBC1D10B, TBC1D23, TBC1D4, TBCB, TBL1XR1, TCEA1, TCEAL3, TCERG1, TCF25, TCF4, TCIRG1, TCP1, TEAD3, TELO2, TENT5A, TEX10, TFAM, TGFB1, TGFB1I1, TGFBI, TGM2, TGOLN2, THBS1, THOP1, THRAP3, THUMPD3, THY1, TIGAR, TIMM23B, TIMM44, TIMM50, TIMP2, TIMP3, TIPRL, TJP1, TK1, TKT, TLE5, TLN1, TLN2, TM9SF2, TM9SF4, TMCO1, TMED1, TMED2, TMED3, TMED4, TMED5, TMED9, TMEM106B, TMEM119, TMEM126A, TMEM165, TMEM214, TMEM33, TMEM43, TMEM70, TMEM97, TMPO, TMX1, TMX2, TMX3, TMX4, TNC, TNFRSF11B, TNFRSF12A, TNPO2, TNS3, TOM1L2, TOMM22, TOMM34, TOMM40, TOMM70, TOP1, TOR1A, TOR1AIP1, TOR1AIP2, TOR1B, TOR4A, TP53I3, TPBG, TPI1, TPM1, TPM2, TPM3, TPM4, TPP1, TPP2, TPR, TPT1, TRAF1, TRAP1, TRAPPC5, TRIM28, TRIM4, TRIM75, TRIO, TRIOBP, TRIP10, TRIP11, TRIP13, TRIP6, TRMT1, TRMT10C, TRMT6, TRNT1, TSFM, TSG101, TSLIG3A, TSLIG3B, TSN, TSNAX, TSPAN14, TSPAN3, TSPAN4, TSPAN9, TSPYL1, TSR1, TST, TTC9C, TTI1, TTLL12, TUBA1A, TUBA1C, TUBA4A, TUBAL3, TUBB, TUBB2A, TUBB3, TUBB4B, TUBB6, TUBG1, TUBGCP3, TUFM, TUSC3, TWF1, TWF2, TXLNA, TXNDC12, TXNDC5, TXNRD1, TXNRD2, U2AF1, U2AF2, U2SURP, UACA, UAP1, UAP1L1, UBA1, UBA2, UBA5, UBA6, UBA7, UBAP2, UBASH3B, UBE2J1, UBE2K, UBE2M, UBE2N, UBE2Z, UBE3A, UBE3C, UBL7, UBQLN2, UBXN1, UBXN4, UBXN6, UCHL1, UCHL5, UCK2, UFL1, UFSP2, UGDH, UGGT1, UGGT2, UHRF1, UMPS, UNC45A, UPF1, UQCRC1, UQCRC2, UQCRFS1, UROD, USO1, USP11, USP13, USP14, USP15, USP19, USP39, USP47, USP7, USP9X, UTRN, VAC14, VAMP3, VAMP7, VAPA, VAPB, VASN, VASP, VAT1, VAV2, VBP1, VCL, VCP, VDAC1, VDAC2, VDAC3, VEZT, VIM, VMP1, VPS11, VPS18, VPS26A, VPS29, VPS33A, VPS35, VPS35L, VPS37A, VPS45, VPS4A, VPS4B, VPS51, VRK2, VTA1, WAPL, WARS1, WASF2, WASHC2C, WASHC4, WASL, WBP11, WDFY1, WDR12, WDR26, WDR44, WDR77, WDR82, WFS1, WNT5A, XPNPEP3, XPO1, XPO6, XPO7, XRCC5, XRCC6, XXYLT1, XYLT1, YARS1, YARS2, YBX1, YBX3, YIPF4, YKT6, YLPM1, YME1L1, YTHDF2, YTHDF3, YWHAB, YWHAG, YWHAH, YWHAQ, YWHAZ, ZC3H15, ZC3H4, ZC3H7B, ZC3HAV1, ZFPL1, ZFYVE19, ZMPSTE24, ZNF143, ZNF207, ZNF281, ZNF579, ZNF598, ZNF787, ZYX

Column: 13062_2023_441_MOESM2_ESM.xlsx-Table_S5-Table_S5_List_of_overlapping_genes_between_transcriptome_and_proteome
Caption: Supplementary Material 2
Genes (75): AGPS, AKR1C1, ALCAM, AXL, BIN1, CHERP, CNN1, COL11A1, COL4A2, COL6A2, COL6A3, DNAJC10, DPM1, DTYMK, EIF4E2, ENPP1, EPHX1, EPS8L2, ERLEC1, FAH, FAS, FHL2, FKBP1A, FKBP7, GFPT1, GFUS, GORASP2, GPC1, HADHA, HADHB, HDLBP, HNRNPA3, IAH1, IFITM2, LIMS1, LOXL4, MET, MMP1, MOXD1, MRPL19, MSR1, MTHFD2, MX1, NEDD1, NNMT, PCBP1, PCYOX1, PDIA6, PDLIM1, PTGS1, PTGS2, PTK7, RAB1A, RANBP2, RAP2B, RPL22L1, RTN4, S100A4, SH3GLB2, SLC16A2, SLC38A1, SPHKAP, SPR, SQOR, STING1, SUCLG1, TALDO1, TGOLN2, TMEM119, TMEM214, TP53I3, UGGT1, VASN, WDFY1, YWHAQ
